Paper: PMC12823539
Source: Rummagene, which extracts columns of genes from supplementary tables. Genes are given as human symbols even where the study used another organism, and not in the table's order.

Column: fendo-16-1674213.nxml-Table_3-Hormone
Genes (6): PLOD1, SST, GHRH, CRH, AVP, POMC
